Paper: PMC8261504 (part 13 of 183)
Source: Rummagene, which extracts columns of genes from supplementary tables. Genes are given as human symbols even where the study used another organism, and not in the table's order.

Column: ADVS-8-2101458-s013.xlsx-S_Table_8_3_GSE21032-Unnamed_12
Caption: Supporting Table 8.3  Click here for additional data file
Genes (2459): A2M, AARS1, ABAT, ABCA2, ABCA3, ABCB1, ABCC1, ABCC12, ABCC4, ABCC5, ABCD1, ABCD2, ABCD3, ABHD10, ABL1, ABLIM1, ABTB2, ACADL, ACADM, ACADS, ACADSB, ACAN, ACAT2, ACER1, ACKR1, ACOT11, ACOT9, ACP1, ACP6, ACSL1, ACSM3, ACTA1, ACTB, ACTG1, ACTN1, ACTR1A, ACTR3B, ACTR6, ACVR2A, ADA, ADAM10, ADAM11, ADAM12, ADAM8, ADAMTSL1, ADAP1, ADCK1, ADCY1, ADCY2, ADCY3, ADCY5, ADCY6, ADCY8, ADCY9, ADGRB2, ADGRG1, ADGRG6, ADGRL2, ADIPOR1, ADIPOR2, ADK, ADM, ADRA2A, AFAP1, AFDN, AFG3L2, AGA, AGAP1, AGER, AGFG2, AGO1, AGR2, AGT, AGTRAP, AGXT, AHCY, AK2, AK4, AKAP10, AKAP13, AKAP8, AKR1B10, AKR1C1, AKR1C3, AKR7A3, AKT1, AKT2, ALAD, ALAS2, ALCAM, ALDH1A1, ALDH1A3, ALDH1B1, ALDH1L1, ALDH4A1, ALDH9A1, ALDOA, ALG1, ALG14, ALG3, ALOX5, ALOX5AP, ALYREF, AMY1B, AMY2B, ANAPC2, ANGPT2, ANGPT4, ANK2, ANLN, ANO1, ANO5, ANPEP, ANXA1, ANXA13, ANXA4, AOX1, AP1S1, AP2M1, AP2S1, AP3B2, APBB1, APH1A, APLNR, APLP1, APOA1, APOBEC3A, APOBEC3B, APOC2, APOE, APOL6, AQP3, ARAP2, ARB2A, AREG, ARF1, ARF4, ARF6, ARGLU1, ARHGAP22, ARHGAP4, ARHGDIA, ARHGDIB, ARHGEF12, ARHGEF3, ARHGEF5, ARHGEF7, ARIH2, ARL4A, ARL4C, ARL5A, ARMC8, ARPC1A, ARPC4, ARRDC4, ARSG, ARTN, ASAH1, ASRGL1, ASS1, ASXL1, ATF2, ATF4, ATF5, ATF6, ATF7IP, ATG5, ATM, ATP10B, ATP11B, ATP11C, ATP1B1, ATP2A3, ATP2B2, ATP2C1, ATP5MG, ATP6V0A1, ATP6V0C, ATP6V0D2, ATP6V1C1, ATP6V1G3, ATP9A, ATRN, ATXN7, AURKA, AUTS2, AVPR1A, AXIN1, AZGP1, B3GALT6, B3GAT2, B3GNT2, B3GNT3, B4GALNT1, B4GALT1, BABAM2, BACE2, BAG4, BAG5, BAG6, BAMBI, BANF1, BASP1, BAX, BCAR1, BCAT1, BCL10, BCL11A, BCL11B, BCL2, BCL2A1, BCL3, BCL9, BCLAF1, BDKRB2, BGLAP, BGN, BHLHE41, BHMT2, BID, BIRC3, BIRC5, BLM, BLNK, BLZF1, BMAL1, BMP1, BMP2K, BMP4, BMP5, BMPR2, BNC1, BNIP3, BOC, BOP1, BORCS8-MEF2B, BPGM, BRAF, BRCA1, BRD2, BSG, BTBD2, BTBD3, BTG2, BUB1, BUB1B, C14orf39, C17orf78, C1QTNF6, C1R, C1S, C2, C3AR1, CA12, CA2, CA3, CA9, CABLES1, CACNA1D, CACNA2D1, CADM1, CALB1, CALCRL, CALD1, CALM1, CALM2, CALM3, CALN1, CALU, CAMK1G, CAMK2D, CAMP, CAND1, CAPN7, CAPNS1, CAPRIN1, CARS1, CASP1, CASP12, CASP3, CASP4, CASP6, CASP7, CASP8, CASR, CAST, CAV3, CBARP, CBFB, CBLB, CBX1, CBX2, CBX3, CBX5, CCDC68, CCL2, CCL20, CCL27, CCL3, CCL3L1, CCL4, CCL7, CCM2, CCN1, CCN2, CCNA1, CCNA2, CCNB1, CCNB2, CCNC, CCND1, CCND2, CCND3, CCNE1, CCNG1, CCNG2, CCNH, CCNK, CCNL1, CCR2, CCR4, CCSER1, CCSER2, CCT3, CCT4, CD151, CD163, CD1D, CD24, CD247, CD28, CD302, CD320, CD36, CD37, CD38, CD3D, CD3G, CD40, CD44, CD53, CD55, CD81, CD82, CD83, CD86, CD93, CD99, CDC123, CDC14A, CDC25C, CDC26, CDC42, CDC42BPA, CDC50B, CDC73, CDCA4, CDCP1, CDH11, CDH15, CDH2, CDH4, CDH5, CDIP1, CDK1, CDK10, CDK12, CDK13, CDK14, CDK2, CDK5, CDK6, CDK7, CDK8, CDK9, CDKN1A, CDKN1B, CDKN1C, CDKN2A, CDKN2B, CDKN2C, CDO1, CDS1, CDSN, CDT1, CEACAM1, CEBPA, CEBPB, CEBPD, CELF1, CELF2, CEMIP, CENPC, CENPU, CEP250, CEP72, CEP78, CEP85, CEPT1, CERCAM, CERS4, CERS6, CERT1, CETN2, CFD, CGA, CGGBP1, CHD1L, CHD3, CHD6, CHEK2, CHFR, CHKA, CHRM3, CHRNA3, CHST14, CHST3, CHST9, CHUK, CIAO2B, CIART, CIB2, CIRBP, CITED1, CITED2, CKAP4, CKAP5, CKB, CKS2, CLASP1, CLDN12, CLDN2, CLDN3, CLDN7, CLDN9, CLEC2B, CLIC1, CLIC2, CLIC4, CLIP4, CLPS, CLTA, CLTB, CLTC, CMA1, CMC1, CNGB1, CNKSR3, CNN2, CNOT9, CNPY3, CNR1, CNTN6, CNTNAP3, COBL, COL11A1, COL15A1, COL1A1, COL1A2, COL2A1, COL3A1, COL4A1, COL6A1, COL6A2, COL7A1, COL8A2, COL9A1, COMP, CORIN, COX5B, COX6A1, COX6A2, COX7A1, COX7C, COXFA4, CP, CPA4, CPD, CPE, CPEB2, CPLX2, CPM, CPS1, CPSF4, CPT1A, CPT2, CRABP1, CRAT, CREB1, CREB3, CREB3L1, CREB3L2, CREB3L4, CREBBP, CRELD1, CRHR2, CRIP1, CRISPLD2, CRNKL1, CRP, CRTAM, CRYAB, CRYGD, CS, CSF2RA, CSF3, CSGALNACT2, CSK, CSNK1A1, CSNK1E, CSNK2A1, CSPG4, CSRNP1, CSRP2, CST3, CSTA, CTBP2, CTBS, CTH, CTNNA1, CTNNB1, CTNNBL1, CTPS1, CTR9, CTRL, CTSA, CTSB, CTSD, CTSS, CUL3, CUX1, CUX2, CX3CL1, CXADR, CXCL1, CXCL10, CXCL12, CXCL13, CXCL14, CXCL2, CXCL5, CXCL6, CXCL8, CXCL9, CXCR2, CXCR3, CXCR4, CXCR6, CYB5B, CYBB, CYCS, CYFIP1, CYFIP2, CYLD, CYP17A1, CYP1B1, CYP24A1, CYP26A1, CYP2E1, CYP2F1, CYP2J2, CYP2R1, CYP3A4, CYP3A5, CYP4A11, CYTH1, DAAM1, DAB2, DACH1, DAGLB, DALRD3, DAPK1, DAPK2, DAPK3, DARS1, DAXX, DAZAP1, DBH, DBP, DCAF11, DCAF4, DCN, DCP2, DCX, DDB1, DDB2, DDC, DDIT3, DDOST, DDT, DDX1, DDX21, DDX23, DEDD, DEF6, DEFB104A, DEGS2, DEK, DENND2D, DENND4C, DEPDC1B, DEPDC7, DFFB, DGCR2, DGKK, DGKZ, DHFR, DHODH, DICER1, DIPK1B, DIS3, DKK1, DKK4, DLD, DLGAP4, DLGAP5, DLK1, DLX2, DMC1, DMD, DNA2, DNAAF19, DNAH17, DNAJA2, DNAJB1, DNAJB9, DNAJC12, DNAJC17, DNAJC18, DNALI1, DNM2, DNMT1, DNMT3L, DOCK1, DOCK4, DOK1, DOK2, DPM3, DPP3, DPY19L1, DPYSL2, DR1, DSC2, DSG1, DSG2, DSP, DTX3L, DUS4L, DUSP1, DUSP10, DUSP3, DUSP4, DUSP6, DVL2, DYNC1LI2, DYNLT3, DYSF, E2F1, E2F2, E2F3, E2F4, E2F8, EARS2, EBF3, EBP, EDEM1, EDN1, EED, EEF1A1, EEF1AKMT3, EEF1D, EEF1G, EEF2, EFNA1, EFNB1, EGF, EGFL6, EGFR, EGR1, EHF, EHHADH, EHMT2, EIF1, EIF2AK2, EIF2B1, EIF2B3, EIF2S1, EIF3J, EIF3K, EIF4A1, EIF4B, EIF4E2, EIF4G1, EIF5, ELAVL1, ELAVL2, ELK1, ELMO1, ELOA, ELOVL5, ELOVL6, ELP1, EMC4, EMCN, EMILIN2, EML2, EMP1, ENC1, ENDOD1, ENO1, ENO2, ENPP2, ENPP3, EP300, EPAS1, EPB41L1, EPB41L4B, EPHA2, EPHB2, EPHX1, EPO, EPPK1, EPRS1, EPS15, EPS8, EPS8L1, ERBB2, ERBB3, ERCC1, ERCC2, ERCC3, EREG, ESD, ESYT1, ETNK1, ETS1, ETV3, ETV4, EVPL, EXD1, EXOC3L2, EXOSC6, EXTL2, EYA4, EZH2, EZR, F11, F12, F13A1, F2, F2R, F3, F5, F7, F9, FAAP100, FAAP20, FABP3, FABP4, FABP5, FADS1, FADS3, FAH, FAM174B, FAM3C, FAM43A, FANCA, FANCE, FAS, FASN, FAT1, FAU, FBLIM1, FBN1, FBP2, FBXO11, FBXO32, FBXO5, FBXW11, FDCSP, FDPS, FEN1, FERMT1, FEZ1, FFAR2, FGF1, FGF10, FGF3, FGFR3, FGR, FH, FHL2, FILIP1L, FIS1, FKBP10, FKBP4, FKBP5, FLOT2, FLT3, FMO1, FMO3, FN1, FNBP1, FNDC1, FNDC3A, FOSB, FOSL1, FOXA1, FOXC1, FOXJ3, FOXM1, FOXN1, FOXO1, FOXO3, FOXP1, FPGT, FRAT2, FRMD4A, FRMD4B, FRS2, FSAF1, FSTL5, FTCD, FTH1, FTL, FUBP1, FURIN, FUT8, FXN, FXYD1, FXYD3, FZD1, FZD2, FZD4, FZD5, G6PC1, GAB1, GAB2, GABBR2, GABRA2, GABRP, GAD1, GADD45A, GADD45B, GALC, GALE, GALK1, GALNT1, GALNT3, GALNT6, GALNT7, GALNTL5, GAMT, GAPDH, GAPDHS, GAS1, GAS2, GATA2, GATA5, GATAD2A, GBP6, GCG, GCLM, GCM1, GCNT1, GDF15, GDF2, GDF7, GDNF, GEMIN4, GFOD1, GFRAL, GGCT, GH1, GIMAP1, GIMAP4, GIMAP5, GINS2, GJA1, GJB2, GJB6, GJD4, GLB1, GLO1, GLRX2, GLS2, GM2A, GMFG, GNA11, GNA12, GNA15, GNAI1, GNAI2, GNAI3, GNAO1, GNAQ, GNAS, GNAT1, GNB2, GNB3, GNB5, GOLM1, GOLPH3, GOSR2, GOT1, GP1BB, GPAT2, GPC2, GPC4, GPD1L, GPM6A, GPN2, GPNMB, GPR107, GPR137C, GPR153, GPR161, GPR17, GPRC5A, GPRC5B, GPRIN1, GPT, GPX1, GRAMD1A, GRB2, GRB7, GREM1, GRHPR, GRIN1, GRIN2B, GRINA, GRK3, GRPEL1, GRWD1, GSK3A, GSK3B, GSTA3, GSTM3, GSTZ1, GTF2A1, GTF2B, GTF2F1, GTF2F2, GYPC, GYS1, GZMA, GZMB, H1-10, H1-2, H1-7, H2AC12, H2AC16, H2AZ1, H2AZ2, H2BC1, H2BC21, H2BC26, H2BC3, H2BC5, H3-3A, H3-3B, H3C2, H4C16, H4C6, H6PD, HACD2, HADHB, HAL, HAP1, HBEGF, HCAR1, HCFC1R1, HCK, HDAC7, HDAC9, HEBP1, HENMT1, HERPUD1, HES1, HES2, HEY1, HGF, HHEX, HHIPL1, HIC1, HILPDA, HIRA, HIVEP3, HK2, HLA-DMA, HLA-DOA, HLA-DOB, HLA-DPA1, HLA-DPB1, HLA-DQA1, HLA-DQB1, HLTF, HMGA1, HMGB1, HMGB2, HMGB3, HMGCS1, HMGCS2, HMGN2, HMOX1, HNF1A, HNRNPA1, HNRNPA1L2, HNRNPA3, HNRNPC, HNRNPD, HNRNPDL, HNRNPH2, HNRNPM, HNRNPR, HNRNPU, HOXA1, HOXA10, HOXA2, HOXA4, HOXB13, HOXB3, HOXB5, HOXB7, HOXC12, HOXC6, HOXD12, HP, HPN, HR, HRAS, HSD3B2, HSDL2, HSPA13, HSPA1A, HSPA1B, HSPA2, HSPA4, HSPA6, HSPA8, HSPA9, HSPB1, HSPD1, HSPH1, HTR3C, HTR4, HUS1, HYDIN, HYOU1, IARS2, ICAM1, ICAM2, ICAM4, ID1, ID2, IDE, IDH2, IDI1, IER2, IFI30, IFI35, IFI44L, IFI6, IFIT1, IFITM2, IFITM3, IFNA4, IFNA5, IFNAR1, IFT25, IGF1, IGF2BP3, IGFBP5, IGFBP7, IGIP, IGSF3, IKBKG, IKZF3, IL10, IL11, IL12B, IL13, IL13RA1, IL15, IL18, IL18RAP, IL1B, IL1R1, IL1RN, IL22RA1, IL33R, IL5RA, IL6, IL7, IL9R, INCENP, INKA2, INPP4B, INPP5D, INPP5J, INS, IP6K2, IPMK, IQGAP1, IQSEC3, IRAK1, IRAK3, IREB2, IRF1, IRF2BPL, IRF4, IRF7, IRGM, IRX2, IRX5, ISG15, ISG20, ISOC1, ITGA11, ITGA3, ITGAL, ITGAV, ITGB1, ITGB1BP1, ITGB2, ITGB5, ITGB6, ITPR2, ITSN1, JAG1, JAK1, JAK2, JAK3, JARID2, JCHAIN, JPT1, JUN, JUNB, JUND, JUP, KAT2A, KAT2B, KCNH4, KCNJ2, KCNJ6, KCNJ9, KCNK1, KCNK5, KCNK7, KCNMA1, KCNMB2, KCNQ2, KCNQ3, KDELR2, KDM2A, KIAA0319L, KIAA0930, KIF11, KIF20A, KIF22, KIF3B, KIF5C, KIFAP3, KIT, KLB, KLF10, KLF11, KLF3, KLF4, KLF9, KLHDC10, KLHL11, KLHL18, KLHL21, KLHL24, KLHL41, KLHL42, KLHL9, KLK2, KLRD1, KLRF1, KNG1, KPNA2, KPNA3, KPNB1, KRAS, KRIT1, KRT14, KRT18, KRT19, KRT33B, KRT35, KRT4, KRT73, KYNU, L1CAM, LAD1, LAGE3, LARP1B, LARS2, LAX1, LBR, LCAT, LCN2, LCOR, LDB3, LDHA, LDHB, LDLR, LDLRAP1, LEF1, LEFTY2, LEPROT, LETMD1, LFNG, LGALS13, LGALS14, LGALS3, LGALS3BP, LHX1, LHX6, LILRA2, LILRA5, LILRB1, LILRB4, LIMCH1, LIPA, LIPE, LIPG, LITAF, LMF1, LMNA, LONP1, LOX, LOXL1, LPCAT1, LPCAT4, LPL, LRBA, LRCH1, LRIG1, LRP1, LRP12, LRP6, LRPPRC, LRRC1, LRRC31, LRRC8C, LSAMP, LSM11, LSM6, LSP1, LSS, LTA, LTB, LTF, LTK, LUM, LXN, LY6E, LYL1, LYPLA1, LYSMD2, LZTS1, MACF1, MACROH2A1, MAD2L2, MADCAM1, MAEL, MAFB, MAFK, MAGEA1, MAGED1, MAGI3, MAGOHB, MAL, MALL, MAMLD1, MAN1A1, MAN1A2, MAN1C1, MAN2A1, MAOB, MAP1A, MAP1B, MAP2K1, MAP2K3, MAP2K4, MAP2K6, MAP3K1, MAP3K14, MAP3K3, MAP3K5, MAP3K7, MAP3K8, MAP4, MAP4K2, MAP4K3, MAP4K4, MAPK1, MAPK10, MAPK11, MAPK14, MAPK3, MAPK6, MAPK8, MAPK9, MARCKSL1, MARCO, MARK2, MARK3, MASP2, MAST4, MAT2B, MATN2, MAX, MAZ, MBOAT1, MCF2, MCL1, MCM2, MCM3, MCM4, MCM5, MCM6, MCM7, MDH1, MDM2, MDN1, ME1, ME2, MED1, MEF2A, MEIS2, MEOX2, MEP1A, MEST, MET, METAP2, METRN, METTL25B, METTL2B, MFAP4, MFAP5, MGAT4C, MGST3, MIB2, MICAL2, MID1IP1, MINPP1, MIPOL1, MIS18A, MITF, MKI67, MKKS, MKRN2, MLC1, MLH1, MLLT10, MLLT3, MLYCD, MMP1, MMP2, MMP3, MMP7, MMP9, MN1, MNAT1, MNS1, MORC3, MPDU1, MPDZ, MPG, MPO, MPP7, MPZL2, MRE11, MRPL47, MRPS18A, MS4A3, MSI2, MSL1, MSMO1, MSR1, MT1X, MTDH, MTERF4, MTM1, MTMR4, MTOR, MTRF1L, MTUS2, MUC1, MUC17, MUS81, MVK, MXD4, MYADM, MYB, MYBL2, MYC, MYCN, MYD88, MYEF2, MYH2, MYH9, MYL10, MYL2, MYL6, MYO1B, MYO6, MYOD1, MYRF, NAB2, NAGA, NASP, NAXE, NBEA, NBN, NBPF10, NCAPD3, NCAPG, NCAPH, NCBP2, NCF4, NCK1, NCKAP1, NCOA3, NDFIP1, NDFIP2, NDRG1, NDST3, NDUFA11, NDUFA5, NDUFAF4, NDUFC1, NDUFS6, NEBL, NECAP2, NECTIN2, NECTIN4, NEDD4L, NEK3, NEK9, NEMP2, NEU1, NFATC1, NFATC4, NFIC, NFIL3, NFIX, NFKBIA, NFKBIB, NFKBIE, NFKBIZ, NHEJ1, NHLH2, NHP2, NINJ1, NINJ2, NIPAL3, NIPSNAP1, NKD1, NKG7, NKX2-5, NLGN3, NLRP3, NME1, NME2, NMNAT2, NMT1, NMU, NNAT, NNMT, NOC3L, NOL3, NOL9, NOMO1, NOP2, NOP58, NOS2, NOSIP, NOTCH2, NOTCH4, NPAT, NPC2, NPEPPS, NPHS1, NPIPB3, NPM1, NPM3, NPRL3, NQO1, NR0B1, NR1H3, NR1I2, NR4A2, NR4A3, NR5A1, NRARP, NRAS, NREP, NRG1, NRG4, NRIP1, NRSN1, NSD2, NSG1, NT5E, NTAN1, NTNG1, NUCB2, NUDCD1, NUDT21, NUF2, NUFIP2, NUMB, NUP205, NUP35, NUP42, NUP50, NUP88, NVL, OAS1, OAS2, OASL, ODC1, OGN, OGT, OLR1, OPCML, OPTN, OR3A3, OR51L1, OR52W1, ORAI3, ORC3, ORC6, ORM1, OS9, OTUD4, OTX1, P2RY1, P2RY2, P3H2, P4HA1, PABPC4L, PAIP1, PAK3, PAK4, PALM, PANX1, PAQR3, PARP1, PARP10, PARP8, PASK, PATL1, PAXBP1, PBX3, PBXIP1, PCDH17, PCDH8, PCDHA12, PCDHB14, PCGF3, PCK2, PCLAF, PCLO, PCM1, PCMT1, PCNA, PCP4, PCSK1N, PCTP, PDCD2, PDCD4, PDCD5, PDE10A, PDE4D, PDE6D, PDE8B, PDGFA, PDGFB, PDGFC, PDGFD, PDGFRA, PDIA3, PDK1, PDP2, PDPK1, PDPN, PDXK, PDZK1, PEAK1, PECAM1, PEG10, PEG3, PEMT, PER1, PER2, PFDN6, PFKFB3, PFKL, PFKP, PFN2, PGAP3, PGC, PGF, PGGT1B, PGK1, PGLS, PGM1, PGR, PGRMC1, PHF13, PHF20, PHF23, PHGDH, PHIP, PHTF1, PI4KA, PI4KB, PIAS1, PIGA, PIGC, PIGN, PIGW, PIH1D1, PIK3CA, PIK3CD, PIK3CG, PIK3IP1, PIK3R1, PIK3R2, PIK3R4, PIM1, PIP5K1A, PIP5K1B, PIP5K1C, PITPNM1, PITX1, PKD2, PKIA, PKN2, PKP2, PLA2G4A, PLA2G4D, PLA2G7, PLAC8, PLAGL1, PLAUR, PLCB1, PLCG1, PLCL2, PLD1, PLEKHA1, PLEKHA8, PLEKHB1, PLEKHB2, PLIN2, PLK2, PLK4, PLP1, PLPP1, PLSCR1, PMEPA1, PML, PMM1, PMP22, PMS1, PNISR, PNKD, PNOC, POC5, POLA2, POLD1, POLD2, POLD3, POLE3, POLM, POLR1A, POLR1H, POLR2E, POLR2F, POLR2I, POLR2M, POLR3A, POLR3C, POMP, PON2, POP1, POSTN, POT1, POU5F1, PPARG, PPARGC1A, PPIA, PPL, PPM1A, PPM1D, PPP1R10, PPP1R12B, PPP1R13B, PPP1R14C, PPP1R15A, PPP1R15B, PPP1R1A, PPP1R37, PPP1R3C, PPP1R7, PPP2R2D, PPP2R5C, PPP3CC, PPP3R2, PPP4C, PPT2, PRAME, PRC1, PRDM4, PRDX1, PREB, PRF1, PRIM1, PRIM2, PRKAB2, PRKAR2B, PRKCA, PRKCB, PRKCD, PRKCE, PRKCI, PRKCQ, PRKD1, PRKN, PRKRA, PRMT2IP, PRNP, PRODH, PROX1, PRP4K, PRPF18, PRPF19, PRPH2, PRR11, PRR5-ARHGAP8, PRSS8, PRUNE2, PSD3, PSEN2, PSG9, PSMA1, PSMA2, PSMA3, PSMA6, PSMA7, PSMA8, PSMB1, PSMB6, PSMC4, PSMD12, PSMD14, PSMD2, PSMD8, PSME4, PSPC1, PTBP2, PTCH1, PTGER1, PTGER3, PTGER4, PTGES, PTGR1, PTGS1, PTGS2, PTH2R, PTK2B, PTP4A2, PTPDC1, PTPN11, PTPN3, PTPN6, PTPRB, PTPRC, PTPRK, PTPRS, PUF60, PXDC1, PYM1, QKI, QPCT, QSOX1, RAB11A, RAB11FIP1, RAB22A, RAB31, RAB35, RAB3IL1, RAB4A, RAB4B, RAB5A, RAB5C, RAB7A, RABAC1, RABGGTB, RABL6, RACGAP1, RAD18, RAD51, RAF1, RAMP1, RAMP2, RAMP3, RAN, RAP1A, RAP1GAP, RAP1GDS1, RAPGEF2, RAPGEF4, RARG, RASA2, RASGRP1, RASGRP2, RASL10B, RBBP5, RBBP8, RBM4, RBM5, RBMS1, RBMS2, RBP1, RBP2, RBP5, RBPMS, RCAN2, RCBTB2, RCC1, RCN1, RCN2, RDH16, REC8, RECQL, REEP5, RELA, RELB, RESF1, RET, RFC3, RFC4, RFLNA, RGCC, RGL1, RGS1, RGS12, RGS16, RGS19, RGS2, RGS3, RGS5, RGS7BP, RHCE, RHEB, RHOB, RHOC, RHOF, RHOH, RHOQ, RICTOR, RIGI, RIT1, RIT2, RITA1, RNASE4, RNASET2, RNF103, RNF126, RNF139, RNF180, RNF38, RNF41, RNPS1, ROCK1, ROGDI, ROR1, RPA1, RPL10A, RPL11, RPL13, RPL13A, RPL14, RPL17, RPL18, RPL19, RPL22, RPL24, RPL28, RPL31, RPL35A, RPL36AL, RPL39, RPL3L, RPL4, RPL7A, RPL9, RPS12, RPS18, RPS19, RPS21, RPS4Y1, RPS5, RPS6KA3, RPSA, RPUSD4, RRAGA, RRAS2, RRM1, RRM2, RSPO3, RSPRY1, RSU1, RTEL1, RTN3, RTN4, RTN4R, RUBCN, RUNX1, RXRA, S100A12, S100A6, S100A8, S100A9, S1PR1, S1PR5, SACK1C, SAE1, SALL2, SAMD9, SAMM50, SAMTOR, SAP18, SASH1, SAT1, SBK1, SCAF11, SCARA5, SCARB2, SCD, SCG5, SCML2, SCN2A, SCNN1A, SCNN1G, SDC4, SDCBP, SDHC, SDHD, SDR9C7, SEC14L1, SEC23A, SEC24D, SECISBP2, SEL1L, SELENBP1, SELENOM, SELENOP, SEMA4D, SEMA6C, SEPHS1, SEPHS2, SERBP1, SERPINB2, SERPINB5, SERPINB9, SERPINC1, SERPINE1, SERPINE2, SERPING1, SERPINH1, SERPINI1, SESN1, SETD1B, SF3B2, SF3B5, SF3B6, SFRP1, SFRP4, SGCB, SGO1, SGPP1, SH2D1A, SHC1, SHC2, SHE, SHFL, SHOX2, SIAH2, SIPA1L2, SIRPA, SIRT2, SIX1, SIX2, SKOR1, SKP1, SLBP, SLC11A1, SLC11A2, SLC12A1, SLC12A2, SLC15A1, SLC16A10, SLC16A5, SLC17A5, SLC17A7, SLC1A1, SLC1A4, SLC20A2, SLC22A1, SLC24A1, SLC24A3, SLC25A13, SLC25A6, SLC26A1, SLC27A2, SLC27A4, SLC27A5, SLC2A1, SLC2A13, SLC2A3, SLC2A6, SLC30A7, SLC30A8, SLC31A2, SLC34A2, SLC35B1, SLC35B3, SLC35D1, SLC35D2, SLC36A1, SLC39A4, SLC44A1, SLC45A2, SLC46A1, SLC47A1, SLC6A20, SLC6A3, SLC6A8, SLC7A11, SLC7A2, SLC7A5, SLC7A8, SLCO1B1, SLCO3A1, SLPI, SMAD2, SMAD3, SMAD5, SMAD7, SMARCA2, SMARCD1, SMC1A, SMPD2, SMPDL3A, SMUG1, SNRPB, SNUPN, SNX18, SNX4, SNX6, SOAT1, SOBP, SOCS1, SOCS2, SOCS3, SOD1, SOD2, SORBS2, SORBS3, SORT1, SOS1, SOWAHC, SOX4, SP1, SP100, SP110, SP4, SPAG16, SPARC, SPDL1, SPEN, SPG7, SPHKAP, SPINK1, SPINT1, SPOCK1, SPOP, SPR, SPRED1, SPRR1A, SPRY2, SPRY4, SPSB1, SQLE, SQOR, SREBF1, SRFBP1, SRGN, SRI, SRP19, SRP9, SRPK1, SRPK3, SRPRB, SRPX, SRRM1, SRSF1, SRSF10, SRSF2, SRSF6, SRSF7, SRY, SSH1, SSNA1, SST, SSU72, ST14, ST3GAL5, ST3GAL6, ST6GAL1, ST6GALNAC1, ST6GALNAC2, ST7, STAG1, STAG2, STAM2, STARD4, STARD6, STARD7, STAT1, STAT2, STAT3, STAT5A, STC1, STC2, STEAP1, STEEP1, STIL, STK17A, STK17B, STK24, STK25, STMN1, STMN2, STON1, STPG4, STRA8, STX11, STX19, STX2, SUFU, SULT1A2, SUMO2, SUPT16H, SV2A, SYBU, SYK, SYPL1, SYTL4, SYTL5, TAB1, TAB2, TAB3, TACC3, TACR1, TACSTD2, TADA3, TAF1C, TAF4, TAFA2, TAGLN2, TARBP1, TAS2R4, TAX1BP3, TBC1D31, TBC1D9, TCF3, TCF7L2, TCHH, TCL1A, TCN2, TENT5A, TERF1, TERF2, TESK2, TEX101, TEX28, TFCP2L1, TFDP1, TFE3, TFEC, TFF3, TFG, TFPI2, TGFA, TGFB2, TGFB3, TGFBI, TGIF2, TGM3, THAP11, THBD, THBS1, THEM4, THEMIS2, THNSL1, THOC1, THOP1, THSD7A, THY1, THYN1, TIFAB, TIGAR, TIMELESS, TIMM23B, TIMP3, TIPARP, TIPIN, TIRAP, TJP1, TJP2, TK1, TLE4, TLK1, TLL1, TM2D2, TM4SF1, TMCO5A, TMED7, TMED9, TMEM106C, TMEM125, TMEM176A, TMEM176B, TMEM179, TMEM184A, TMEM209, TMEM33, TMEM38A, TMEM45B, TMEM63A, TMEM97, TNC, TNF, TNFAIP2, TNFAIP3, TNFAIP8, TNFRSF10B, TNFRSF11B, TNFRSF12A, TNFRSF17, TNFRSF18, TNFRSF21, TNFRSF9, TNFSF10, TNFSF11, TNFSF13, TNIP1, TNNC1, TNNT1, TNPO3, TNS1, TOB1, TOMM20, TOP2A, TOP2B, TOR4A, TOX3, TOX4, TP53, TP53BP1, TP53BP2, TP53INP1, TP53INP2, TP63, TP73, TPM1, TPM3, TPST1, TPT1, TPTE, TPX2, TRAF1, TRAF2, TRAT1, TRDN, TRG, TRIB3, TRIM2, TRIM22, TRIM23, TRIM33, TRIM44, TRIO, TRIP12, TRIP13, TRIP6, TRMT10C, TRMT9B, TRNT1, TRPC6, TRPV4, TSC2, TSC22D3, TSEN34, TSPO, TSR1, TTC23L, TTC39B, TTC6, TTK, TUBA1A, TUBA8, TUBB, TUBB2A, TUBB4B, TUBB6, TUFM, TULP2, TULP3, TUT7, TXLNA, TXN, TXN2, TXNDC2, TXNRD1, TYMS, UAP1, UBA6, UBB, UBE2B, UBE2C, UBE2E3, UBE2K, UBE2L6, UBE2Q2, UBE3A, UBE3B, UBL3, UBOX5, UBTD2, UCHL1, UCK1, UFC1, UGP2, UGT1A6, UGT1A7, UGT2B11, UGT2B28, UNC119B, UNC13B, UNG, UPB1, UPK1A, UPP1, UQCR10, UQCRB, UQCRC1, UQCRFS1, USF2, USP1, USP10, USP13, USP6NL, UTP20, UXT, VAPB, VAT1, VAV1, VAV3, VCAM1, VCAN, VCL, VCP, VDR, VEGFA, VEGFB, VEGFD, VEZF1, VGLL1, VIL1, VIM, VIP, VIPR1, VLDLR, VPS13C, VPS37A, VPS37B, VPS41, VPS72, VRK2, VTA1, VWCE, VWF, WAS, WASF2, WASHC4, WBP1L, WBP2, WDHD1, WDR55, WFS1, WNT2, WNT5A, WNT6, WWP1, XAF1, XDH, XIAP, XPA, XPNPEP1, XRCC1, XYLT1, YAP1, YWHAB, YWHAE, YWHAQ, YY1, ZBED1, ZBED8, ZBTB1, ZBTB10, ZBTB16, ZBTB18, ZBTB21, ZC2HC1A, ZC3H14, ZC3HAV1, ZFP36L1, ZFPM2, ZMYM5, ZNF117, ZNF146, ZNF177, ZNF185, ZNF205, ZNF260, ZNF263, ZNF275, ZNF277, ZNF503, ZNF529, ZNF571, ZNF7, ZNF875, ZNF91, ZSCAN30, ZWILCH, ZWINT, ZXDC, ZYX
